Paper: PMC6821706
Gene lists read by software from the paper's tables and supplementary files (Rummagene). Names were converted to human gene symbols, whatever the organism studied; row order is not kept.

Column: 41598_2019_51999_MOESM2_ESM.xlsx-Sheet1-Symbol
Caption: publically available proteome profiling of CRC samples and paired AT samples collected from 22 subjects**1**  Supplementary Dataset 1
Genes (112): ADI1, AGPS, AGTRAP, ATP6AP2, AZU1, CALU, CAMP, CARM1, CCDC134, CD276, CDC23, CDCP1, CEACAM5, CLGN, CLPX, COL12A1, COL7A1, COLGALT1, CRTAP, CYP2S1, DDX20, DDX25, DHX30, DNAAF5, DPEP1, EFEMP1, EMC1, EPDR1, EPHA7, ERO1A, FAT1, FCGR3A, FKBP10, FKBP9, FOCAD, FXR1, GALNT6, GGH, GLCE, GNS, HS2ST1, ICAM1, IDE, IGFBP7, IMP4, INTS3, IPO9, ITGAL, KDM1A, LCN2, LRPAP1, LST1, LTBP2, LTF, MAD1L1, MATR3, MESD, MIA2, MIA3, MICU1, MMP14, MPO, MRPL24, MRPL55, MTHFD2, MYG1, NCBP2AS2, NUDT19, NUP155, NUP214, NUP85, OLFM4, P3H1, P3H3, P3H4, P4HA1, P4HA2, PDZD8, PGAM5, PLOD1, PLOD2, PLOD3, POFUT1, PROM1, PRTN3, PVR, PXDN, RBM3, RCN1, RCOR1, REPIN1, RETN, SEC16A, SERPINH1, SLC5A6, SLTM, SMARCA2, SPINT2, SRP14, SUMF1, THOC3, TIMP1, TMEM70, TMUB1, TMX3, TOP1MT, TRIM28, TSPAN3, UBAC2, UGT8, UTP4, WNK1
